Paper: PMC8818217
Source: Rummagene, which extracts columns of genes from supplementary tables. Genes are given as human symbols even where the study used another organism, and not in the table's order.

Column: 12863_2022_1028_MOESM1_ESM.xls-1-Up_regulation_of_mRNA
Caption: A total of 273**1**  Additional file 1. Up-mRNA. Up regulation of mRNA
Genes (1544): VAX2, ERN2, CLEC18B, ENTPD8, KRT5, NXPH1, OR1F1, ATCAY, PZP, UBE2U, SLC25A10, SSTR5, HAPLN1, MAST1, E2F7, USH2A, FOXP3, HAVCR1, COL2A1, ITIH2, SDF2L1, CGB5, NCCRP1, FBXL6, PLK4, KRT15, HCN4, CPN1, FGF18, CDC25C, WNT3A, GAS2L3, NRTN, KLHDC7A, MPC1L, ARSH, TGM3, H4C3, TLX3, PPFIA4, UPK2, NEK2, SFTPA1, CKMT1A, CAPN8, RAPSN, PI3, H3Y1, TLX1, CDK5R2, SEZ6L, SNCB, SPRR1A, DEGS2, HAPLN3, SPINK4, MCCD1, GFUS, COXFA4L3, KRTAP4-7, TUBB8B, PAQR9, PITX1, PRSS56, KANK4, IL36RN, LHX3, CDKN3, PAX9, TEX101, CST2, FGFR4, NKAIN4, TGFA, LRRC31, KRT13, ERAS, FGF21, ABCA7, KCNJ10, RBBP8NL, H4C12, KRTAP3-2, PROK2, LCN15, KRT23, GLYCTK, GALE, CYP4Z1, ANLN, KCNJ9, IGFL2, SLC29A2, WNT16, GALR2, BNIP5, PRDM13, GGH, IRF7, UGT3A1, GRIN1, MNX1, PRR15, RNFT2, SPAG5, TRIM15, GPRIN1, S100A7, ITPRID1, SMIM32, TNNC1, SLC3A1, CA6, HASPIN, PLA2G4D, AMBN, RAC3, KRT78, MARVELD3, IGLL5, KRT6A, ECT2, SPC25, PADI3, NEURL3, ARHGAP40, TYRP1, CDT1, APOBEC1, ASF1B, BSPRY, GRB14, KIAA1549L, HOXD13, DLX3, KCNN4, LAD1, SLC25A35, CCKBR, CCL20, TRIM17, PAX4, EEF1A2, COL9A2, OR1N1, MUC5AC, KIFC2, CASP14, CA2, PAQR4, SIX3, AOC1, LTK, KRT14, PGGHG, OIP5, SCGB1D2, GDA, GALNT5, ANO9, CENPA, KIF18A, CTNNA2, POTEH, VWA5B2, FREM2, PRR7, CYP2C9, SP8, KRT74, FGF19, SYT5, HAND1, H1-3, GRHL1, ZIC1, C4orf54, SYCE3, EDN3, IDO1, ATOH1, RAET1L, PACSIN1, MAFA, LMAN1L, MAPK13, DPYSL5, CTCFL, PMCH, SLC30A2, CES3, SP7, HRH3, C10orf90, ZNF750, CENPM, RAD51AP1, CENPU, TMEM210, MMP11, MAGEA1, MT1H, MKI67, ELOVL3, P2RX5, BAIAP2L2, SLCO6A1, ALPP, CIT, DPEP1, RAB25, KLK13, SERPINB3, NKX1-2, OLFM4, IL36B, DEFB1, GLDC, SGK2, ADAMDEC1, KRTAP2-3, ST6GALNAC1, NXPH4, PKP1, ESPL1, H2AC12, GPR83, STX19, CCDC160, GPR158, KIF4B, IBSP, CLDN18, IL32, H2AC17, B3GNT3, OR5AU1, C1QL4, FBXO16, SLC18A3, SLC5A12, CDC25A, UNC93A, HELLS, SLC10A4, SIM1, GCNT1, CALCA, SERPINB5, INSM1, MCM2, PRC1, IQANK1, CD24, RASSF6, SPRR2E, MND1, IFNG, IGFBPL1, HTR3A, TKTL1, IQGAP3, DDIAS, ASPM, CDH18, SACK1C, MUC2, TRPM1, CGA, DPF1, LY6K, RCC2, CCNB1, AQP12B, MOGAT1, RELT, CTAGE9, GCNT2, JPT1, ORC6, RMI2, H3C4, B4GALNT2, ARHGEF16, LGSN, DBH, HP, TBX10, HTN1, TRIM43B, ABCC12, ADAM2, BIRC7, BPIFB1, H2AC8, KRT20, DNAJC22, DYNAP, WNT7A, SULT2B1, STRA6, SCD, LY6L, CYBA, FOXD4, FZD10, C9orf152, NOXA1, RNF223, TMEM178A, MMP1, PDX1, IL1R2, CBX2, PKMYT1, ESPN, TUBB8, CHIA, SYNGR4, RUMY2, GPRC5D, NEUROG2, ENTPD2, MT1G, PGD, LGALS7B, MEST, NCAPG, TOP2A, SPRR2A, SPINK6, PFKFB4, DSG1, ULBP3, GPC2, DLX4, EPYC, DPP10, CHRNA1, NKAIN3, GALR3, EDAR, MLNR, TTC6, TAC1, KRTAP11-1, ATP4A, SPRR3, MSX1, OTOS, KRT71, H2AC20, ANKRD34B, FOXF2, CHRND, CTAGE4, INA, SLPI, ROBO2, HOXB9, APOC1, NOL4, CCNO, GBP5, SLC14A1, SPX, GGTLC1, LMNB1, PGLYRP3, FSTL4, CNFN, BDNF, CCNA1, H3C2, KIRREL2, IL1RN, WDR62, PAK5, PGP, FOXA2, CELA3A, NETO2, CCR3, ONECUT3, TPH1, C5orf46, SMIM31, KRT6C, GPR35, H1-2, CT83, ASCL5, EYA1, CEACAM5, CDRT15, DLX6, MCM10, PTK6, MYBL2, TRIM10, KCNJ15, BECN2, OPRK1, CCDC185, LTB, AGMAT, H3C12, EFNA2, ENC1, BTBD17, ESRP2, ISL2, HORMAD1, H2AC11, TGM5, DHRS2, NRCAM, TIMELESS, ZNF695, NR0B2, CENPI, HMMR, SACK1D, RIPPLY3, GLYATL3, PGK2, CACNG5, ITLN2, SYT17, KRT86, S100A8, IGLL1, H1-6, MYEOV, SCGB3A1, RPS6KA1, HGFAC, KRT8, H1-4, SCEL, DTNB, PRAC2, CYP27B1, DNA2, IGFL1, DACT2, SIM2, XKR7, FOXI1, FXYD3, H3C11, HOXB8, ERVV-1, AQP5, TMPRSS11E, CLDN3, MTLN, COL9A3, SCGB2A1, KRT40, MAGEC2, TLCD1, CDK1, TICRR, SEL1L3, PLAAT1, SP5, SERPINA11, POU3F3, S100A9, NKX2-5, SMIM24, DKK1, H2BC11, MTFR2, KRT6B, CCR8, PRR11, TM7SF2, SLC6A14, ALPK3, GZMB, RUMY3, S100A3, OASL, EME1, LEMD1, TUBB3, SMR3B, IL11, OR2I1, ORM2, RNASEH2A, ALPG, MCRIP2, ENTPD3, WNT11, AKR1B10, HEPACAM2, POMC, CAMKV, PTPRN, NOTUM, LLGL2, CPT1B, KIF18B, ARHGDIG, SMIM35, HHIPL2, TTK, SLC12A3, OR2A4, PDCL2, KIF11, SLIT1, TNFSF18, KRT18, GP2, SLC52A2, DSC2, H2BC3, FOXM1, TLX2, UPK1A, SYT8, CYP2J2, SLC7A5, KRT34, GSDMC, ZIC5, LBX2, NKD2, CDCA7, TMEM184A, SFTPA2, H3C3, CAMK2N2, NME1, FXYD4, FIBCD1, CALML3, CGB2, CYP2C18, H3C7, ZAR1, COL26A1, XG, KRT72, GJB5, CTNND2, TACSTD2, DLX2, MTFP1, MYH7B, CCDC150, KIF2C, PRSS2, SOX17, HMX1, PLA2G2D, NWD2, ISX, LIPG, AUNIP, LRRTM1, SRARP, SLC5A1, CRACR2B, PRPH, FGF8, C1orf116, SCGB1D1, LRTM2, TEKT5, MMP3, JSRP1, CST1, SDS, GTSE1, EYA2, NOG, GPT2, DNASE1L2, CT45A10, BMP5, ISG15, KIF23, E2F1, GRHL3, TEDC2, SPRR2D, KLHL35, LGALS7, NPSR1, NECTIN4, SHCBP1, DLL3, BICDL2, CSAG1, OTX2, PGAP6, SPINK9, CACNA1S, TIGD3, CAPN13, SHD, HROB, ACTL8, KRT2, SST, FGF4, SPINK1, POU4F1, TLCD3B, TEDC1, MSI1, NAT16, GUCA2B, RGL3, ABCC3, FGF3, DLX1, NFE2, KRT17, CLDN2, AIFM3, LHFPL5, COL10A1, DDN, WFDC2, NSG2, MT1F, KRT75, CALB1, SBK1, S100G, H2AC4, WIF1, LARGE2, KISS1R, SYT13, KAZALD1, PRR36, ABCG1, MYCN, PHLDA2, ARTN, DPP3, MROH2A, EPHB3, ADAMTS14, SLC9A4, MIF, CLIC3, PLEKHS1, BOLA2B, TMEM89, CTLA4, KRTAP1-3, PCSK1, ARHGEF38, HMGB3, AMBP, LEFTY1, SOX11, AURKB, MYBPHL, GPR15LG, C4BPA, KRT27, CSN2, MIOX, GINS2, SPDYC, NCMAP, KIF26B, UBE2C, CELA3B, PRODH, PRLH, E2F8, PCLAF, F12, FEZF1, CYP2D6, STXBP2, NUF2, H4C5, PLA2G2F, RXFP4, CRYBA4, NQO1, UPK1B, AQP2, PAQR6, CCNE1, GPR55, SERPINA4, SLITRK6, SMIM22, CRYBB1, ADTRP, RNF175, CPA5, CEACAM6, KLK4, CILP2, RCOR2, SALL4, ESM1, PARVG, FCRL4, ERVV-2, DMBT1, CLDN6, IRX5, CLRN3, CRYM, PIGR, H3C10, H2AX, PTH2R, PPP1R14B, S100A11, PCP2, KRTAP3-1, CALML6, NCAPH, ZYG11A, TCN1, BEX5, SPINK5, MAP2K6, BLM, ELAPOR1, KCNS1, OVOL2, IVL, MAD2L1, MLPH, NEIL3, RECQL4, C6orf15, ANKRD1, SLCO1A2, MUC7, SHISAL2B, LIN28B, AQP6, CACNA1I, PITX2, DQX1, SMC1B, GRIK2, H2BC14, LRRC52, CENPE, HOXC13, MMP8, TCHHL1, FOXA3, HSPA6, CDCA8, MSX2, SH2D6, CLDN17, MCEMP1, FABP2, UCN2, SOHLH1, KIF4A, GBX2, IDO2, TCHH, FEN1, SLC22A31, TRIM49, KRT83, NLRP7, EDN2, PRAP1, ATP6V0A4, ADM2, CENPK, H4C4, CRLF1, GOLT1A, CYP2B6, CAMP, C1orf53, RTKN2, GLYATL2, CHGA, PLK1, TERT, DNAJC5B, KLRG2, MZB1, KCNK9, GAL, EPS8L3, RHBDL1, FABP9, OR7E24, MMP9, SIGLEC12, TMEM132A, ATP1A4, ZWINT, CARD18, MEP1A, ORM1, H2AC21, FANCI, ERMN, FOXB1, HECW1, CASKIN1, IL37, PBK, H2AC7, SKA1, TRIM31, CKM, DSG3, KRT79, CRYBA2, SLC15A1, CCNF, H2AC14, FAM111B, H2AC16, NMU, CALCB, MCM4, ITGB6, PLEKHG6, CST5, GSX1, NECTIN1, IGF2BP1, CDCA2, LBP, SIX2, HOXB7, CEP55, SLC29A4, ABTB3, LIPK, COL17A1, CLDN14, TFF1, APLP1, NICOL1, SLC39A5, ULBP1, KRT16, TRAIP, SRD5A3, TBX20, H4C2, VPREB1, PLA2G3, OTOR, GJB4, ATP6V1C2, POLQ, PASD1, PYY, ZG16B, IL19, GAST, TEX19, FASN, NYAP2, CHIT1, HMGA2, CXCL5, AURKA, NEUROD4, TONSL, FOXH1, CDX2, TMPRSS2, SCGB1D4, DGCR6, FUT3, HES2, TEX55, IFITM5, EIF4EBP1, SPDEF, LAMB4, VAX1, CFHR4, PAX5, MS4A15, SLURP1, BEST3, MAB21L4, CA9, KIF1A, APBA2, ARSF, RIMKLA, SHISA9, GPR160, OPLAH, TFR2, ANKRD22, SYNGR3, SOX14, KRT81, CD8B2, ADGRF1, ZNF724, IHH, SALL3, VPREB3, CYSRT1, KRT28, MYOD1, NKX6-1, STRIP2, PFKFB1, KRTAP1-5, IGSF9, POU3F2, DUSP9, BHLHA15, ZNF296, LMTK3, FUT6, CDCA3, IFI6, MSMB, TRPM8, PPP1R14D, FANCD2, HILPDA, SERINC2, CST4, ALPL, PRSS50, SPINT1, FOXA1, TMPRSS13, KPNA2, FAM163B, ZIC4, LHB, GFRA4, ERCC6L, B4GALNT3, ROS1, FABP7, ACY3, NCR2, MUC5B, TRAF4, PNMA5, CYP26A1, AVPR1B, APOBEC3B, IDH2, CRYGC, CNIH2, MT1B, LPAR2, S100A14, DDC, DEFA6, RLBP1, KISS1, PIF1, USH1C, C1orf210, LAMA1, ENPP3, EZH2, PLA2G10, COL11A1, H2BC13, HOXC11, SPTSSB, LGALS9B, SHISA8, FUT5, BARX1, TNF, CHAT, FAM3D, GRP, H2BC17, NKX2-1, CKMT1B, ADM, PRAME, RHEX, TDO2, MUCL1, TAS1R1, AKR1C2, CHST6, GOLGA7B, NUP210, FOXN4, BRCA2, OTX1, ARHGAP11A, MAGEA11, H2BC9, KNL1, TGM7, CPLX2, EFNA3, SERPINB13, MESP2, BUB1, HMX2, FCRL2, HGD, MAGEA9B, DEFB4A, LY6D, ESCO2, MT3, PSCA, EGLN3, ATP6V0D2, RNASE10, GJB2, CTSV, CLCA4, OLIG3, ROPN1, SFN, RAD54L, LMO1, HBQ1, RHOV, DNAH14, SDC1, MAGEA4, FOXE3, NPW, TMEM114, HCN2, FBN2, DUOX2, KLC3, ADAM18, TBATA, SLC13A2, PSRC1, CRYBB2, SMPDL3B, E2F2, COMTD1, BPIFB2, RTBDN, IL17C, DPPA2, BSX, PGLYRP4, LRP2, BCL2L14, RACGAP1, CHTF18, RDM1, GFY, ACBD7, BIRC5, ODAM, RRM2, CP, CXCL9, HJURP, MOGAT2, TRIB3, SLC6A20, LBX1, CYP4X1, CCL22, DRAXIN, CERS1, DUOXA2, OVOL1, LOC102724197, ALDH3B2, GTSF1L, SLC2A6, H2AC25, STC2, SPAG4, DNMT3B, PLS1, RAB3B, CDHR5, NHLH2, MMP12, C12orf56, TNNI3, HNF4G, LHX5, SLCO1B3, PCDH19, DTL, PKD2L1, FGFBP1, SOX21, PRR9, COCH, UCHL1, PLA2G4F, CREB3L1, TSGA10IP, OLIG1, APELA, GRHL2, CGB3, KRT33B, GPR6, IL13RA2, RANBP17, GABRA3, GAD1, STIL, GPX2, NMUR2, HMX3, TMSB10, KLHDC7B, ADGRV1, MUC13, KLK14, MAB21L3, PSORS1C2, OPRPN, TREH, MAGEA8, ZIC2, ATP12A, TFCP2L1, PLPP2, TTC39A, EPCAM, KIF15, CCNB2, SPC24, TAC3, FAM110A, OBP2B, INSC, LHFPL7, GALP, PTTG1, CRH, TMEM72, H4C1, SCNN1G, UGT1A6, CXCL1, PARPBP, GDF15, TFF3, GSC, FOXE1, NEUROG1, SAPCD2, CACNA1E, NKAIN1, CREB3L4, INSL4, MIA, GARIN1B, GLP1R, PRSS8, CPNE7, FOLH1, SFTPB, FANCA, C19orf73, CSPG5, RAD51, ADH7, TMEM145, SCTR, CRYGB, M1AP, CALN1, ABCA12, SPINK7, ABHD12B, SLC14A2, KIFC1, OGDHL, SFTA2, MMP13, KLK12, XRCC2, CATSPERQ, MELK, TBX15, ABHD11, SPRR4, FOXG1, SNORC, ERVMER34-1, ATP2C2, EXO1, CRABP1, FGF20, PRRG2, OTOA, DEPDC1, PF4V1, TFAP2A, CENPN, RNASE7, NUDT8, MAGEA3, CLPSL1, CDHR1, PRSS22, KRT31, IRX4, FA2H, CCNE2, LRP4, DISP3, AKR1B15, XDH, OCIAD2, SBSN, H2BC18, TROAP, RASGRF1, IL36G, DPEP3, ELF5, UTS2R, ULBP2, VIL1, TAGLN3, FBP1, SPINK8, SIX1, KRTAP5-1, HMGCS2, RHCG, PLEK2, CXCL17, PAFAH1B3, STK31, DMRTA2, AFF2, SLC25A48, MCIDAS, OTUB2, SEMG2, BUB1B, KRT3, GABRG3, GRM8, LIPM, RNF183, SMR3A, SPINK13, SLC35D3, SPRR2G, CDKN2A, MST1R, CTAGE15, H2AC13, CBLC, H2BC5, TRPM2, TCL1B, DKK4, IGF2BP3, OTOG, CDC45, HTR6, EFNA4, TM4SF20, HS3ST5, MAGEA10, SULT4A1, MAL, SLC26A6, LHX2, DBNDD1, FSTL5, S100P, SLC25A47, CKS2, CDC20, ASCL2, TMEM213, ARHGEF39, H4C11, TNFSF11, UBE2S, DGKK, GCGR, STXBP6, DDX39A, ZNF648, RAB26, SERPINA1, NTSR1, GGT1, PIMREG, TBC1D7, TRIP13, DLX5, PROC, FSD1, PLEKHN1, GFRA3, ONECUT2, KRT36, TMPRSS4, PRSS3, CHRNA3, UBE2T, FAM25A, MYADML2, SPP1, PODXL2, UGT3A2, DEFB4B, UHRF1, RSPO2, NEUROG3, SCX, MXD3, MYO10, H1-5, ASRGL1, TFDP3, TESC, CA8, HOXB5, MUC21, CDC20B, PKP3, ANXA10, DEPDC1B, IFI27, RAP1GAP, ECE2, CYP4F11, ACP7, CRB3, LRATD1, MT4, IL22RA2, TMC5, PCSK9, DLGAP5, ETV4, AP1M2, CALML5, CDCP1, GRIN2D, PABPC1L, NHSL1, GALNT6, KRTAP4-1, CTSE, DEFB126, GLYATL1, KRT38, TK1, KIF14, TLE6, FEZF2, CDC6, PLEKHD1, CENPF, SLC9A2, B3GNT4, TPX2, NKX2-2, TMEM52, ANPEP, CCNA2, CUX2, CDH15, CDCA5, STMN2, NRSN1, PRSS1, MESP1, SLC38A8, DIAPH3, VGF, RHPN1, KRT39, CHRNG, KRTAP3-3, VSIG8, CITED4, FRG2, OR2B6, WFDC12, CXCL13, TRIM43, IYD, DMRT1, HNF1A, IGSF23, TP63, TMPRSS11D, PLPP4, ANKS4B, CEL, RGR, ALPI, TSACC, ATP6V1G3, KRTAP4-6, EPHA7, PROM1, CIROZ, PAGE1, RDH10, CHEK1, S100A7A, LRRC26, VAV3, HES6, PDIA2, ATP13A5, EPHA8, EREG, H3C8, FBP2, SLC39A4, NKX2-8, A2ML1, ONECUT1, H3C1, DMBX1, SPRR1B, CLCA2, TOX3, SAXO5, LGALS4, ETNPPL, SKA3, CKAP2L, BPIFA1, TJP3, TYMS, PRSS51, CXCL14, AMTN, HOXB13, NLRP2, NKX6-3, GJB6, IL31RA, CLSPN, PAGE2B, SCGB1A1, B4GALT1, C2CD4A, CEACAM7, CRYBG2, GPA33, SGO1, RAB19, PRB3, HAS3, LCN9, DEFA5, SEZ6, MAGEA6, TNFRSF18, ORC1, NUSAP1, EN2, DIO2, SLC5A8, RUMY4, CLPSL2, DSG4, KCNN1, AQP12A, SCGB2A2, GNG13, S100A2, SIGLEC15, ESRP1, SLC16A3, CRCT1, AMH, VSIG1, MDK, MAGEA12, ABRACL, GINS4, KRT33A, C2orf72, PAGE2, ZNF280A, SCNN1B, CCL18, H4C8, LTF, TACC3, HSD17B2, ERFE, HOXB6, CARTPT, TFAP2B, MYH7, SRMS, TRPM4, GINS1, TFF2, BRIP1, PADI1, MEX3A, PYCR1, RPTN, ST8SIA2, GNGT1, REM2, NKPD1, TTYH3, GDF5, FNDC10, SAGE1, KIF20A, LCN2, CCL24, TBX18, CCDC167, GPR87, POC1A

Column: 12863_2022_1028_MOESM2_ESM.xls-2-Down_regulation_of_mRNA
Caption: A total of **2**  Additional file 2. Down-mRNA. Down regulation of mRNA
Genes (1153): KCNJ8, SRL, DGKB, LIFR, STAB2, HOXD4, CACNA2D1, EFEMP1, PCDHGA6, KLHDC8A, DCLK1, SLC24A3, ARHGAP6, ELMOD1, SELENOP, OMD, FLRT2, PKD2, BMPER, FOXL2NB, SLC30A8, MAGEH1, DPT, ANK2, VWA7, HSPB6, ADGRA1, KIAA2012, MC4R, OTUD7A, DUSP1, CAMK2A, LGI4, FBN1, CLDN11, NBEA, N4BP2L1, RTL3, GASK1B, AKAP12, PDE1B, ADARB1, DTNA, P2RY12, NAP1L2, CLSTN2, GPRASP1, HSD17B6, PTPN5, CYS1, ZFP36, CBX6, CADM3, FRMD6, KCNN3, CCDC81, GNG11, MYOM1, SLC16A7, STON1, ACKR4, SPARCL1, FRMD7, APOLD1, GARNL3, MAP7D3, SHISAL1, C1QTNF7, RNF112, CD93, PALM2AKAP2, ANGPTL5, SELP, KCNT2, AHNAK, OSTN, SRPX, ANXA13, GNAL, KIF26A, CPA3, TAMALIN, PENK, LCN1, PON3, XPNPEP2, AXL, NAP1L3, SGCE, INKA2, AMPH, PRSS35, PRRG3, LMOD1, ACTC1, RALYL, ZNF229, GIMAP6, RASSF8, NR4A1, ZNF311, PCDHGA5, BRS3, KIAA1210, AQP10, MAG, APBB1, PLK5, FIBIN, CPED1, LRCH2, GATA5, PI16, MDFIC, VGLL3, AMER2, THBS1, GCSAML, BNC2, SLITRK3, ARHGAP31, CSRP1, KCNA5, TLE4, VIT, CCDC80, ADAMTSL1, LTBP4, RIPOR2, PTGDR, CCDC3, HFM1, TNNT3, RAMP1, MTUS2, C8orf88, DRP2, SLC6A4, FREM1, DACT3, TRPC4, IHO1, AKT3, PRG4, FXYD1, GJC1, JAZF1, AHNAK2, ABRA, SPATA4, ADGRF5, ZCCHC12, PLP1, TMEM47, SLC22A3, CDK15, KL, KCNA1, KCNMA1, TSPAN7, SHE, MAMDC2, HPSE2, CCL16, CFL2, TMEM200A, GFRA1, SYNPO2, SORCS1, CYP2U1, FGF16, CYBRD1, SLC35F1, LYVE1, SYNPO, PDGFRA, PURG, ARHGAP23, CRISPLD2, CMYA5, CNN1, ATP1B2, CAPN11, YPEL4, GEM, CD300LG, LDB2, DMD, TAL1, DCAF12L2, SAMD5, LGI3, PCDH20, ANGPTL7, CLEC2B, ANTXR2, GRID1, ADGRD1, CNGB3, CLEC4M, COLEC12, CLIC4, C3orf70, CYRIA, CNR1, C14orf132, APOD, DGKG, TMOD2, DIPK2B, PCDHGB3, GLI2, TAFA1, NUDT11, RPS6KA6, SLC7A2, ECSCR, PCSK2, C20orf203, AVPR1A, CLEC4G, PYGM, PCDHB4, MS4A2, ADARB2, GAS1, SGCA, THRB, SVIL, RUNX1T1, SIGLEC11, GP5, CBX7, TMEM229A, MYOC, PIP4P2, CLEC9A, CMA1, CYP11A1, KLHL4, CCN1, LAYN, PLAC9, PCOLCE2, TXLNB, CC2D2B, NAV3, NDST4, ADGRG4, CACNA1H, IGSF10, SSC5D, ZNF728, P2RX1, ESPNL, TP53TG3D, OTC, ADAM33, TM4SF18, MAP10, MYOZ2, RHOJ, NGB, JAM2, CTNNA3, SYT9, RAPGEF4, SEMA6D, ENPP1, CRHBP, CLEC1A, CSMD1, CAV3, GSPT2, AFAP1L2, PLCL1, ITGA7, JPH2, TGFBR2, FOXP2, RSPO3, CCN2, KCND3, MCHR1, ITLN1, LIPI, OVGP1, C6, IGFBP6, ENAM, RAP2C, PLA2G2A, DDR2, FEZ1, CIDEC, RADX, MYLK, TCEAL2, GLIPR1L2, TPO, DSEL, FAM131B, MLC1, KCNMB1, ZIK1, STON1-GTF2A1L, ABCA8, ANKRD33B, SCARA5, KCND2, ASB2, RAB3C, LRRN4CL, GRIA3, CYYR1, BCHE, MYOZ3, MGP, PINLYP, ALDH1A2, ABCA6, ACTG2, ARHGAP20, FLI1, REM1, SAMD4A, NR3C2, GRM7, FOS, EGR1, PI15, IGSF9B, AGTR1, MASP1, PLIN4, KY, GH1, PTPRQ, ADAMTSL5, NXPE3, EYA4, ACTA2, CDH19, SELE, LDLRAD2, LEFTY2, WDR17, FCER1A, FZD4, CELF2, DIPK1A, NPR2, PRRT2, PRIMA1, PRKAR2B, ARMCX4, MMRN1, MSRB3, CNRIP1, SSPN, PRKG1, PPP4R4, PCDHGA2, PPM1K, GREM1, FAM180A, TMEM255A, IL6, MFAP5, TRIM61, COL6A6, TACC1, KCNH2, GATA4, ST8SIA1, TACR2, IMPG2, PTGIS, HIF3A, ITGA8, DOK5, HRCT1, GSDME, ADH1B, ZNF662, GALNT17, KLHL33, LTC4S, DEFB124, C7, ADRB3, GDF6, PCDHGA4, GAB2, KIAA1755, FERMT2, TMEM132C, TSPAN18, MAOB, SERPINF1, RFTN2, ART4, MRGPRE, VWC2, GALNT15, PRICKLE2, VCAM1, ANO5, CAV1, ZDHHC15, KLF6, ALB, KLF9, ENOX1, HSPB8, CRISP3, EDNRB, PHYHIP, LHX6, CDO1, FBLN5, SLC7A3, TEF, ADAM29, NKAPL, FAXDC2, WNT2B, GPRASP2, JAM3, NGF, DDX25, NPY1R, GALR1, ADAMTS5, CYP1B1, CCDC141, KANK2, CLMP, TIMP3, CLDN1, ECT2L, ANGPT1, ILK, FAM110D, SYNM, RASA4, SETBP1, GPR161, ADGRA2, MGARP, VIP, IL33, GIMAP7, NXF3, PCBP3, SYT1, ZNF366, EDIL3, ADCY8, COPZ2, GNG7, HLF, FAM9B, POSTN, CX3CR1, MEOX1, FBXO32, SCRG1, LRRC32, RPRM, CASQ2, TRPC5OS, CCL21, MMP28, POPDC2, THBS2, ENPEP, ZCCHC24, C1orf141, TUBB6, ADRA1D, CCBE1, TRDN, PRDM8, GLT8D2, ADIPOQ, PTPRO, OLFML1, NAALADL1, SPHKAP, A2M, PCDHGA3, PTGER3, PLN, HTR2A, RBM24, MDGA1, NR2F1, HOXC5, BCAN, SETD7, MYCT1, PAEP, SLMAP, CAV2, HMGCLL1, HEG1, ZFPM2, TMEM221, ARMCX1, ST6GALNAC3, ADAMTS4, EDNRA, FLT4, PCDHB5, COL4A6, CCND2, CALD1, KATNAL1, STXBP1, HTR1E, EPCIP, SLC25A25, SH3BP5, ZBTB16, DENND2A, DPP6, CCN4, PLA2G5, MAGEL2, LRFN5, PID1, MYH11, EBF2, EBF1, NEFM, TSHZ3, ACSM5, MXRA7, PEG3, THSD1, CNGA3, DIO3, KNDC1, FBXL22, TLL1, BCL6B, CRYBG3, FZD7, LRRC8C, EVC, SLC2A4, FRMD3, RGS2, ENPP6, TEK, TPSD1, PNOC, INHA, SUSD3, HBD, GNAZ, SOCS2, CHRNA4, PER3, KDR, NEDD4, GRIN2A, PER1, PRSS57, TEX15, ECRG4, CALHM2, RAB9B, SCN7A, SYNE3, LIMS2, SERTM2, PDZD4, GHR, PDGFRL, GPR12, ZNF454, MAP3K20, SLC35F4, CCIN, CLEC14A, ANGPT4, ADGRL4, TSC22D3, CA4, FGF7, GYPC, ROBO3, CSDC2, CNTN4, DNAJB4, ZEB2, GPIHBP1, AFAP1L1, PKIA, HTR2B, MYADM, FAM110B, VIPR2, FFAR1, FBXL7, TGFBR3, GSN, RIC3, GLT1D1, BEND6, LHFPL6, SSTR3, KCNS2, SEL1L2, C1QTNF1, ADH1A, RYR3, CTSK, TCF21, PABPC5, ACKR1, NYAP1, C1QTNF2, PIANP, ADAM22, CCDC152, MYL9, ADCYAP1, SCN2B, FFAR4, LCN10, SIGLEC6, DUSP26, AEBP1, SPAG6, BTNL2, PTGFR, ZDBF2, ASPN, CRIM1, NLRP14, LSMEM2, PDE1C, CRHR1, ZNF521, ATOH8, PGAP4, STARD8, TRPC1, SLC45A1, PTCHD1, GNA14, EXTL1, NR1H4, MEF2C, FILIP1, SYNC, GCOM1, SPTA1, ARHGEF15, ADHFE1, HSPA12B, DAW1, NR2F2, NGFR, KLF7, SNAI2, C1S, DLG2, PBX1, PPP2R2B, GIMAP8, UST, C1QTNF9, HOXC8, TPM2, ANGPTL1, STAC, COL20A1, HGF, FAM13C, CRISP2, HAS1, PALLD, CITED2, CACNA1C, ADAMTS1, ADAMTSL3, TPM1, ABCD2, KCNA4, MYH2, LRRC2, MPZ, FLNA, ZNF98, MN1, NRG3, LRRTM3, ABCA9, HEPH, IQSEC3, ENPP2, HPCAL4, ADCY5, LIN7A, PPP1R3C, MYH1, SMTN, ADCY2, NIBAN1, IRS4, SYPL2, SLITRK5, UNC80, ITM2A, TCEAL5, GLI3, TRIM9, BMERB1, MCAM, PLCXD3, LPAR4, TNXB, CORO2B, FAP, MRGPRF, PBX3, MEIS3, S1PR1, NDNF, TUB, STAR, VXN, CHRDL1, PAGE4, KLF2, ZNF385D, SYTL5, KRT222, SVEP1, SPMIP8, ADAMTS3, AQP1, EML5, TSPAN2, NEXN, RGN, GUCY1A2, KCNIP4, TSPYL5, RASA4B, CPXM2, F8, MROH2B, TCEAL7, CCDC85A, PROK1, RGS9, AVPR2, ADAMTSL4, ATP8B4, FNDC5, NXPH2, PWWP3B, CCN5, SFMBT2, CRB2, NCAM1, FGL2, MEDAG, CREBRF, SCN3B, PTGDR2, PROS1, PDE5A, KANK3, AOX1, PHLDB2, NOVA1, GNAO1, TDRD10, TCEAL1, DIRAS1, PROCR, OSR2, EBF3, PMP22, CACNB2, RIMS3, EPHA3, CAVIN2, CCDC69, NAT2, SLC10A6, KCTD8, AMHR2, TRARG1, F10, RAX2, CAB39L, SORBS1, PGM5, ACACB, HIGD1B, DSCAML1, WSCD2, COX7A1, LDB3, MAN1C1, FOSB, TGFB1I1, RASL12, MAF, FLNC, CAVIN1, ACKR5, MMRN2, SLC8A1, HBB, CLVS2, LAMA2, LRRK2, DPYD, MAPK10, SNAP25, CD34, KCNAB1, ZC3H12B, NLGN3, LGI2, FGD5, FHL1, OTOP2, PIPOX, ROBO4, TPSAB1, RXFP2, FOXI2, TAGLN, HSD17B13, DES, HSPB3, CILP, SMIM10, ANO6, RNASE4, HDX, KLHDC1, SOX15, ARHGEF6, STEAP4, TIE1, HAND2, CPQ, GIMAP5, ANKRD29, NTRK3, PLPP7, DYNLT5, FBXO40, ABLIM3, PLSCR4, SYDE1, MYOT, TMEM196, PAK3, EPHB6, LRRC70, CD22, ITGA11, BOC, CYP4F12, PGA5, NPY5R, PRNP, SNCA, SCUBE1, STAT5B, EVA1C, PDE1A, SOX18, SH3GL2, SLIT3, CPNE5, RIPOR3, NFASC, CDH13, SMIM10L2B, NLGN1, EPHA5, VEGFD, TIPE3, HAPLN2, CFD, SLITRK2, MAGEE2, DZIP1, GC, ADGRB3, JCAD, PPP1R12B, CCM2L, CLEC3B, NR3C1, CNNM1, RERG, PAPPA, ZNF835, LONRF2, OPCML, GIMAP1, RCAN2, RASGRP2, GPR17, CCDC181, BACH2, WFIKKN2, NUDT10, SYNE1, NECAB1, NRK, CLIC2, CALHM5, PCDHB15, FRY, UGT2B11, CHRDL2, ECM2, PTPRN2, LINGO2, NOSTRIN, MAGI2, MFAP4, OGN, CCL23, EHD2, TXNIP, CDC42EP3, ARHGEF25, CALCRL, CCL14, KCTD12, PRDM5, SCN4B, FRMPD3, PLEKHH2, TBC1D2B, WIPF3, DCN, LEPR, ASB5, CPEB1, SMOC2, CSGALNACT1, AASS, ITPR1, TMEM252, FILIP1L, MYOCD, PPP1R16B, DNASE1L3, CA3, FBXO17, RPE65, PCDHGC5, SCARA3, ZEB1, GPR20, C11orf96, RUNDC3B, SLC8A2, CPE, CLDN5, SOX3, LASP1NB, ABCC9, FOXL2, ABI3BP, TTYH2, SLC16A11, ASXL3, COL14A1, NEFL, HEYL, PCDHB7, PDLIM3, PEAR1, FAM241A, GAS6, LAMA4, ERG, CDH23, GRK5, MYZAP, CRTAC1, PRLHR, LPP, NR4A3, DACH2, TCEAL6, CDON, METTL21C, AOC3, SORCS3, TCF23, HSPB2, FAM180B, PDE10A, RASSF2, SLC1A7, PCDHGA12, CLIP3, PDE2A, PDK4, NXPH3, STARD9, NACAD, IRAG1, TIMP4, RBFOX3, COL16A1, COL4A4, SV2B, SERTM1, DEMA1, WNT9B, CBLN1, EMILIN1, HSPB7, FGF10, CD302, DENND2B, GLP2R, NR5A1, MMP27, ASPA, ZNF727, OLFML2A, ABCG2, NDN, ZNF676, PM20D1, MITF, FAM107A, KLF4, PODN, ABCA10, GPR88, SGCG, TRIM63, APOL3, SLC9A9, LMCD1, SPEG, ITGB1BP2, PDZRN4, LCN6, WT1, SNTG2, RANBP3L, GATA6, FXYD6, DIXDC1, NAALAD2, CCDC136, CBLN4, TNS2, PRX, KCNMB2, ADRA1A, ZNF334, CTSG, INMT, PRUNE2, IGFBP5, CMTM5, STK26, NPAS4, GRIA1, THBD, HMCN2, SYTL4, RAB23, ZNF208, NPR1, REEP1, JPH4, KLF17, PRND, SPOCK3, TTYH1, SLC6A13, STXBP5L, TMEM200B, SFRP1, ZNF540, MAS1, VSTM4, SPMAP2, ERP27, RGS5, PKNOX2, FGF2, CXCL12, RERGL, PTPRT, ATF3, EMCN, MEOX2, DPYSL3, KLHL38, ZNF483, IFFO1, TPSG1, SNCG, PRELP, TPSB2, PSD, VAT1L, TNS1, FHL5, RBMS3, KLHL10, FAM162B, KCNB1, RADIL, GAL3ST3, NEGR1, CMKLR2, C14orf180, VSIR, DCHS1, GPM6A, BPI, PDE8B, PNMA8B, PTPRB, PDE7B, RSPO1, ATRNL1, BARX2, RECK, HOXD3, SYT15, NEURL1, SOX7, KCNE4, ABCB1, TIMP2, GSTM5
